Paper: PMC10185812
Source: Rummagene, which extracts columns of genes from supplementary tables. Genes are given as human symbols even where the study used another organism, and not in the table's order.

Column: LSA-2022-01740_TableS2.xlsx-proteinGroupsProcessed-Gene_names
Genes (616): A2ML1, ACIN1, ACLY, ACOT9, ACTB, ACTN1, ACTN4, ACTR2, ACTR3, ADAR, ADD1, ADD3, AHCY, AHNAK, AHNAK2, ALDH9A1, ALDOA, ALDOC, ALOX12B, ALYREF, ANXA1, ANXA11, ANXA3, ANXA4, ANXA5, ANXA7, AP2A1, AP2B1, AP2M1, APEX1, APRT, ARG1, ARHGDIA, ARHGEF12, ARPC1A, ARPC1B, ARPC2, ARPC3, ARPC4, ARPC5, ASAH1, ASPH, ATP1A1, ATP2A2, ATP2B4, ATP5F1A, ATP5F1B, ATP5PB, ATP6V1A, AZGP1, BAG2, BAG3, BAIAP2, BASP1, BCAP31, BCL9L, BIRC2, BLMH, BSG, C19orf53, C2orf66, C3, CA9, CALD1, CALML3, CALML5, CALR, CALU, CAND1, CANX, CAP1, CAP2, CAPN1, CAPNS1, CAPNS2, CAPRIN1, CAPZA1, CAPZA2, CAPZB, CASP14, CAST, CAT, CBX3, CCAR1, CCAR2, CCT2, CCT3, CCT4, CCT5, CCT7, CCT8, CDSN, CFAP410, CFL1, CFL2, CKAP4, CLIC1, CLIC4, CLIP1, CLTA, CLTC, CNN3, CNP, COL18A1, COL8A1, COPA, COPB1, CORO1C, COTL1, CPA4, CPSF7, CRABP2, CRNN, CROCC, CRYAB, CSDE1, CSE1L, CSNK1A1, CSRP2, CST6, CSTA, CTNNA1, CTSD, CTTN, CUL5, DAPK3, DARS1, DCD, DCTN1, DCTN2, DDB1, DDX1, DDX17, DDX21, DDX5, DHX9, DIAPH1, DLAT, DLST, DMKN, DNAJA2, DNAJA3, DNAJB6, DPYSL2, DSC1, DSG1, DSG2, DSP, DSTN, DYNC1H1, DYNC1I2, DYNLL1, ECM1, EEA1, EEF1D, EEF1G, EEF2, EHD2, EIF3B, EIF3H, EIF4A1, EIF4G1, EIF4H, EIF6, ELAVL1, ELOB, ELOC, EMD, EML3, ENO1, EPPK1, EPRS1, ERH, EVPL, EWSR1, EZR, FABP5, FAM120A, FARSA, FASN, FGF2, FHL2, FILIP1L, FKBP15, FLII, FLNA, FLNB, FLNC, FLOT1, FUS, FXR1, G6PD, GANAB, GAPDH, GCDH, GGCT, GGH, GLUL, GM2A, GNAI2, GNG12, GOLIM4, GOT1, GPC1, GPI, GPRC5A, GRN, GSDMA, GSN, GSS, GSTP1, GTF2I, H1-10, H1-2, H4C1, HADHB, HAL, HEXB, HMGA1, HNRNPA0, HNRNPA2B1, HNRNPA3, HNRNPAB, HNRNPD, HNRNPDL, HNRNPF, HNRNPH3, HNRNPK, HNRNPL, HNRNPM, HNRNPR, HNRNPU, HNRNPUL1, HNRNPUL2, HP1BP3, HSD17B4, HSP90AA1, HSP90AB1, HSP90B1, HSPA4, HSPA4L, HSPA5, HSPA8, HSPA9, HSPB1, HSPD1, HSPE1, HSPH1, IDE, IDH1, IGF2BP2, ILF3, IMPA2, IMPDH2, INPPL1, IPO5, IPO7, IQGAP1, ITGB1, IVL, JUP, KANK2, KCNMA1, KHDRBS1, KIAA1217, KIF20B, KIF23, KIF5B, KLK8, KPNB1, KRT18, KRT6B, LACRT, LAMP1, LARP1, LASP1, LCN1, LDHA, LDHB, LGALS1, LGALS3BP, LGALS7, LIMA1, LIMCH1, LIMS1, LMNA, LMNB1, LMNB2, LOX, LRRFIP1, LRRFIP2, LTF, LUC7L, LUZP1, LYZ, MACF1, MACROH2A1, MADD, MAP1B, MAP4, MATR3, MB21D2, MCM5, MCM7, MDH1, MDH2, ME1, MPO, MPRIP, MSN, MTHFD1, MVP, MYH10, MYH14, MYH9, MYL6, MYL6B, MYL9, MYLK, MYO1C, NACA, NEK1, NEXN, NHERF1, NONO, NPM1, NQO1, NT5E, NUCB1, NUCLEOLIN, NUDT5, NUFIP2, NUMA1, OTUD4, P4HA1, P4HB, PABPC1, PABPC4, PABPN1, PACSIN2, PAICS, PALLD, PAPSS2, PARD3, PARP1, PARP12, PARP4, PCBP1, PCMT1, PCNA, PDIA3, PDIA4, PDIA6, PDLIM1, PDLIM5, PDLIM7, PEAK1, PEBP1, PFKP, PFN1, PGK1, PHB1, PHB2, PHGDH, PHPT1, PKM, PKP1, PKP2, PLCB4, PLEC, PML, POF1B, PPIA, PPIB, PPL, PPP1CB, PPP1R12A, PPP1R13L, PPP1R9A, PPP1R9B, PRDX1, PRDX2, PRDX3, PRKDC, PRPF19, PRPF39, PRPF8, PSMA1, PSMA3, PSMA4, PSMA5, PSMA6, PSMA7, PSMB1, PSMB6, PSMB7, PSMD11, PSMD13, PSMD3, PSME1, PSPC1, PTBP1, PTBP3, PTGES3, PTMA, PXN, QSOX1, RAB5B, RAB5C, RAB7A, RACGAP1, RACK1, RAD23B, RAI14, RALY, RAN, RANGAP1, RARS1, RBM14, RDX, RECQL, REEP5, RNH1, RPL10A, RPL11, RPL12, RPL13, RPL14, RPL15, RPL17, RPL18, RPL18A, RPL19, RPL22, RPL23, RPL23A, RPL24, RPL27, RPL27A, RPL28, RPL29, RPL3, RPL30, RPL31, RPL32, RPL34, RPL35A, RPL37A, RPL4, RPL5, RPL6, RPL7, RPL7A, RPL8, RPLP2, RPN1, RPS11, RPS12, RPS13, RPS14, RPS15, RPS15A, RPS16, RPS17, RPS18, RPS19, RPS2, RPS21, RPS23, RPS24, RPS27, RPS28, RPS3, RPS3A, RPS5, RPS6, RPS7, RPS8, RPS9, RPSA, RPTN, RRAS2, RRBP1, RTCB, RTN4, RTRAF, RUVBL1, RUVBL2, S100A11, S100A16, S100A6, S100A8, S100A9, SACK1B, SACS, SBSN, SDF4, SDR9C7, SEC22B, SEMG1, SERBP1, SERPINA1, SERPINB12, SERPINB3, SERPINB4, SERPINB5, SERPINB7, SERPINE1, SERPINH1, SF3B1, SF3B2, SF3B3, SFN, SFPQ, SHROOM3, SLC25A3, SLC25A5, SLC2A1, SMC1A, SMC2, SND1, SNRNP200, SNRPA, SNRPD1, SOD1, SON, SPECC1L, SPHKAP, SPTAN1, SPTBN1, SPTBN4, SQSTM1, SRP14, SRP68, SRSF1, SSB, SSBP1, STAU1, STIP1, STMN1, SUN2, SUPT16H, SYNCRIP, TAF15, TAGLN, TAGLN2, TALDO1, TCP1, TERF2IP, TES, TF, TFG, TGFB1I1, TGM1, TGM3, THRAP3, TJP1, TKT, TLN1, TLN2, TMOD3, TPI1, TPM1, TPM3, TPM4, TPR, TRAF2, TREX2, TRIM21, TRIM25, TRIM28, TRIM29, TRIP6, TUBA4A, TUBB, TUBB4B, TUBB6, TUBGCP6, TUFM, TWF1, TWF2, TXLNA, TXN, TXNRD1, UBA1, UBAP2, UBR5, UBTF, UCHL1, UGDH, UPF1, USP54, VARS1, VCL, VCP, VDAC1, VDAC2, VEZT, VIM, VPS26A, WDR1, WDR11, XRCC5, XRCC6, XRN2, YBX1, YBX3, YWHAB, YWHAE, YWHAG, YWHAH, YWHAQ, YWHAZ, ZBTB44, ZC3H14, ZC3HAV1

Column: LSA-2022-01740_TableS1.xlsx-proteinGroupsProcessed-Gene_names
Genes (664): A2ML1, ABRAXAS1, ACAT1, ACBD5, ACLY, ACO2, ACTB, ACTN1, ACTN4, ACTR2, ACTR3, ADD1, ADD3, AHCY, AHNAK, AHNAK2, AIFM1, AKAP12, ALDH9A1, ALDOA, ALDOC, ALOX12B, ALYREF, ANXA1, ANXA11, ANXA3, ANXA4, ANXA5, ANXA7, AP2A1, AP2B1, AP2M1, APEH, APEX1, APOD, APRT, ARFGEF2, ARG1, ARGLU1, ARHGDIA, ARID1A, ARPC1A, ARPC1B, ARPC2, ARPC3, ARPC4, ARPC5, ASAH1, ASPH, ATP1A1, ATP2B4, ATP5F1A, ATP5F1B, ATP5PB, ATP6V1A, ATXN2, AZGP1, BABAM1, BAG2, BAG3, BASP1, BCAP31, BCLAF1, BIRC2, BLMH, BSG, BZW1, C19orf53, CA9, CALD1, CALML3, CALML5, CALR, CALU, CAMK2D, CAMK2G, CAND1, CANX, CAP1, CAP2, CAPN1, CAPNS1, CAPNS2, CAPRIN1, CAPZA1, CAPZA2, CAPZB, CASP14, CAST, CAT, CBX3, CCAR2, CCDC81, CCDC88A, CCDC9B, CCT2, CCT3, CCT4, CCT5, CCT7, CCT8, CD109, CDC37, CDKL5, CDSN, CEP170, CEP350, CFAP410, CFL1, CFL2, CHCHD3, CKAP4, CLIC1, CLTC, CNN3, CNOT12, CNP, COL18A1, COL8A1, COPA, COPB1, COPB2, CORO1C, COTL1, CPA4, CPSF7, CRABP2, CRNN, CRYAB, CSDE1, CSE1L, CSNK1A1, CSRP2, CSTA, CSTB, CTNNA1, CTSD, CTSH, CTTN, CYLD, DAPK3, DARS1, DBN1, DBNL, DCD, DCTN1, DCTN2, DDB1, DDOST, DDX1, DDX17, DDX21, DDX5, DHX9, DIDO1, DLST, DMD, DMKN, DNAJB2, DNAJB6, DOCK7, DPM1, DPYSL2, DSC1, DSG1, DSG2, DSP, DST, DYNC1H1, DYNC1I2, DYNLL1, ECM1, EEF1D, EEF1G, EEF2, EHD2, EIF3H, EIF4A1, EIF4A3, EIF4B, EIF4G1, EIF4G2, EIF4H, EIF6, ELOB, ELOC, EMD, ENAH, ENO1, EPB41L2, EPRS1, ERH, ETAA1, EVPL, EWSR1, EZR, FABP5, FAM120A, FARSA, FASN, FBL, FGF2, FHL1, FHL2, FILIP1L, FKBP15, FLII, FLNA, FLNB, FLNC, FMNL3, FMR1, FUS, FXR1, G6PD, GANAB, GAPDH, GBE1, GCDH, GGCT, GGH, GJA1, GLUL, GM2A, GNG12, GOLGB1, GOLT1B, GOT1, GOT2, GPC1, GPI, GPRC5A, GSDMA, GSN, GSS, GSTO1, H1-10, H1-2, H4C1, HADHB, HAL, HDGF, HEXB, HK1, HMGA1, HNRNPA0, HNRNPA2B1, HNRNPA3, HNRNPAB, HNRNPD, HNRNPDL, HNRNPF, HNRNPH3, HNRNPK, HNRNPL, HNRNPM, HNRNPR, HNRNPU, HNRNPUL1, HP1BP3, HSD17B4, HSP90AA1, HSP90AB1, HSP90B1, HSPA4, HSPA4L, HSPA5, HSPA8, HSPA9, HSPB1, HSPD1, HSPE1, HSPH1, IARS1, IDE, IDH1, IGF2BP2, ILF3, IMPA2, IMPDH2, INPPL1, IPO5, IQGAP1, ITGA3, ITGB1, ITPRID2, IVL, JUP, KANK2, KHDRBS1, KIAA1217, KIAA1671, KIF20B, KIF2A, KIF5B, KNSTRN, KPNB1, KRT18, KRT6B, KTN1, LACRT, LAMP1, LARP1, LARS1, LASP1, LCN1, LDHA, LDHB, LGALS1, LGALS3BP, LGALS7, LIMA1, LIMCH1, LMNA, LMNB1, LOX, LRCH2, LRRFIP1, LRRFIP2, LTF, LUC7L, LUZP1, LYZ, MACF1, MACROH2A1, MAP1B, MAP4, MATR3, MDH1, MDH2, MDN1, ME1, MID1, MPRIP, MSH2, MSH6, MSN, MTCL1, MTDH, MTHFD1, MTREX, MVP, MYH10, MYH14, MYH9, MYL6, MYL6B, MYL9, MYLK, MYO1C, NACA, NEK1, NEK9, NEXN, NFAT5, NHERF1, NIFK, NONO, NPM1, NPTN, NQO1, NT5E, NUCB1, NUCLEOLIN, NUDT5, NUFIP2, NUMA1, NUP153, NUP50, OGA, OTUB1, P4HA1, P4HB, PA2G4, PABPC1, PABPC4, PABPN1, PACSIN2, PAICS, PALLD, PAN3, PAPSS2, PARP4, PCBP1, PCMT1, PDCD4, PDE1C, PDIA3, PDIA4, PDIA6, PDLIM1, PDLIM5, PDLIM7, PEBP1, PFKL, PFKP, PFN1, PGK1, PGM5, PHB1, PHB2, PHF3, PHGDH, PHLDB2, PHPT1, PKM, PKP1, PKP2, PLCL1, PLEC, PLIN3, PLS3, PML, POF1B, PPHLN1, PPL, PPP1R13L, PPP1R9B, PRDX1, PRDX2, PRDX3, PRDX4, PRDX6, PRKDC, PRPF8, PRRC1, PRRC2B, PRRC2C, PSMA1, PSMA3, PSMA4, PSMA5, PSMA6, PSMA7, PSMB1, PSMB5, PSMB6, PSMB7, PSMD13, PSME1, PSPC1, PTBP1, PTBP3, PTGES3, PTMA, PTMS, PYM1, QSOX1, RAB5C, RAB7A, RACGAP1, RACK1, RAD23B, RAI14, RALY, RAN, RANBP1, RBM14, RBM17, RBM25, RCN1, RDX, RECQL, REEP5, RFX5, RFXAP, RNH1, RPL10, RPL10A, RPL11, RPL12, RPL13, RPL14, RPL15, RPL17, RPL18, RPL18A, RPL19, RPL22, RPL23, RPL23A, RPL24, RPL27, RPL27A, RPL28, RPL29, RPL3, RPL31, RPL32, RPL34, RPL35A, RPL37A, RPL4, RPL5, RPL6, RPL7, RPL7A, RPL8, RPL9, RPLP2, RPN1, RPS11, RPS12, RPS13, RPS14, RPS15, RPS15A, RPS16, RPS17, RPS18, RPS19, RPS2, RPS21, RPS23, RPS24, RPS27, RPS3, RPS3A, RPS5, RPS6, RPS7, RPS8, RPS9, RPSA, RRAS2, RRBP1, RSPH14, RTCB, RTN4, RTRAF, RUVBL1, RUVBL2, S100A11, S100A6, S100A8, S100A9, SACK1B, SART1, SBSN, SDF4, SDR9C7, SEC13, SEC22B, SEMG1, SERBP1, SERPINA1, SERPINA12, SERPINB12, SERPINB3, SERPINB4, SERPINB5, SERPINB7, SERPINE1, SERPINH1, SF3B1, SF3B2, SF3B3, SFN, SFPQ, SH3BP4, SHROOM3, SLC16A1, SLC25A3, SLC25A5, SLC2A1, SLC4A4, SMARCC1, SMARCC2, SMARCE1, SND1, SNRNP70, SNRPA, SNRPD1, SNTB2, SOD1, SPATA2, SPATA2L, SPECC1L, SPICE1, SPTAN1, SPTBN1, SQSTM1, SRP14, SRP68, SRSF1, STIP1, STMN1, SUN2, SYNCRIP, TAF15, TAGLN, TAGLN2, TALDO1, TASOR, TAX1BP3, TBCA, TCP1, TERF2, TERF2IP, TES, TF, TFG, TGFB1I1, TGM1, TGM3, TGM5, THOC2, THOC5, THOC6, THRAP3, TJP1, TKT, TLN1, TMEM43, TMOD3, TMPO, TNRC6B, TPI1, TPM1, TPM3, TPM4, TRIM21, TRIM28, TRIOBP, TRIP6, TRUB1, TUBA4A, TUBB4B, TUBB6, TWF2, TXN, TXNDC5, TXNRD1, U2AF2, UBA1, UCHL1, UGDH, UPF1, VASP, VCL, VCP, VDAC1, VEZT, VIM, WDR1, WDR11, WDR77, WNK1, WWTR1, XRCC5, XRCC6, XRN2, YBX1, YBX3, YWHAB, YWHAE, YWHAG, YWHAH, YWHAQ, YWHAZ, ZC3H14, ZC3HAV1, ZNF318, ZNF638
